Paper: PMC10806268 (part 41 of 167)
Source: Rummagene, which extracts columns of genes from supplementary tables. Genes are given as human symbols even where the study used another organism, and not in the table's order.

Column: mmc5.xlsx-h_all_v2022_1_Hs_symbols-Unnamed_118
Genes (1560): A4GALT, ABAT, ABCC8, ABCG4, ABHD14B, ABHD6, ABI1, ABI3, ABL1, ABLIM3, ABO, ABR, ACAT1, ACE, ACE2, ACER3, ACOT4, ACOT6, ACP2, ACSL4, ACSL5, ACTA2, ACTB, ACTL6A, ACTL6B, ACVR2A, ADCY6, ADD3, ADGRB1, ADIPOQ, ADM, ADORA1, ADORA2B, ADRA1A, ADTRP, AGER, AGMAT, AGO4, AGT, AGXT, AHCYL1, AIP, AK8, AKAP6, AKR1C3, AKT1, AKT2, ALB, ALDH1A2, ALOX12, ALOX15, AMBP, AMBRA1, ANAPC1, ANAPC15, ANG, ANGPT1, ANGPTL3, ANGPTL4, ANKIB1, ANKRD13B, ANKRD9, ANLN, ANPEP, ANTKMT, ANXA10, ANXA11, AP1G2, AP1S1, AP3D1, AP3M1, AP3M2, APBB1, APBB1IP, APCDD1, APEX1, APLN, APLNR, APLP2, APOA1, APOA5, APOBEC3D, APOC1, APOOL, APPL2, APRT, ARCN1, ARFIP2, ARG1, ARHGAP17, ARHGAP27, ARHGAP35, ARHGAP6, ARHGEF15, ARHGEF7, ARID1A, ARID2, ARL8A, ARL8B, ARMC2, ARPC1B, ARRB2, ARV1, ASAH1, ASAH2, ASCC2, ASCL4, ASPSCR1, ATF2, ATM, ATOH8, ATP1B1, ATP1B2, ATP2A2, ATP2B4, ATP4A, ATP4B, ATP6V0C, ATP6V1C1, ATP6V1D, ATR, ATRX, AZIN2, B3GNT4, B3GNT6, B4GALT2, BAAT, BABAM1, BACH1, BAD, BAG1, BAG6, BAK1, BANK1, BBS4, BBS7, BCCIP, BCL2, BCL2L1, BCL3, BCOR, BGLAP, BGN, BID, BIRC5, BLOC1S1, BLOC1S6, BMAL1, BMP2, BMP4, BMPER, BMPR1A, BMPR2, BRCA2, BTK, BTN2A1, BTRC, C1QTNF1, C3AR1, C5AR1, C7, CACNA2D1, CACNB4, CACNG5, CACNG7, CACNG8, CALB1, CALM1, CALR, CAMK2D, CAPN1, CAPN13, CAPN15, CAPN2, CARD11, CARMIL1, CARNMT1, CASK, CASP1, CASP10, CASP3, CASP8, CASR, CAT, CATSPER3, CAV3, CBLN4, CCDC172, CCL19, CCL2, CCL21, CCL24, CCL3L3, CCN2, CCNA2, CCNB1, CCND2, CCND3, CCNE1, CCNG1, CCNH, CCNY, CCR10, CCR2, CCR4, CCT6A, CD160, CD22, CD274, CD28, CD300LF, CD36, CD44, CD47, CD48, CD55, CD74, CDC27, CDC42, CDC42BPB, CDC6, CDK1, CDK2, CDK9, CDKL3, CEACAM1, CENPH, CEP120, CEP250, CEP290, CER1, CERS2, CFAP410, CFLAR, CGRRF1, CHAC2, CHD5, CHEK1, CHEK2, CHGA, CHMP1A, CHMP1B, CHMP2B, CHMP3, CHMP4A, CHN2, CHORDC1, CHP1, CHRM3, CHRNA9, CHRNB2, CHRND, CHRNE, CHUK, CIT, CITED1, CLASP1, CLASP2, CLCA4, CLDN19, CLDN20, CLDN3, CLDN4, CLDN9, CLEC16A, CLN3, CLN8, CLOCK, CLP1, CLU, CNIH2, CNIH4, CNR1, COG4, COL11A1, COL18A1, COL1A1, COL7A1, COMMD1, COMP, COPS6, COPS8, CORO1C, COTL1, COX11, COX7A2L, CPB2, CPE, CPEB1, CPEB3, CPSF3, CPSF4L, CRB3, CREB1, CREBZF, CRIP2, CRK, CRY2, CSF1, CSF2, CSHL1, CSK, CSMD1, CSNK1A1, CSNK1A1L, CST9L, CTBP2, CTDP1, CTHRC1, CTNNA1, CTRB2, CTSD, CTSG, CTSH, CTSK, CX3CL1, CXADR, CXCL3, CXCL9, CYB561D2, CYBA, CYP11A1, CYP26B1, CYP27C1, CYP2D6, CYP2E1, CYP2W1, CYP3A4, CYP4A11, CYP4F11, CYP4F2, CYRIB, DAAM2, DAGLB, DAXX, DAZAP2, DBI, DBNL, DCAF13, DCAF4L1, DCAF7, DCN, DCPS, DCTN1, DDAH2, DDX5, DEF6, DEGS1, DENND6B, DEPDC5, DERL3, DGAT2, DGKG, DHFR, DHX9, DIP2A, DIP2B, DIS3, DISP3, DIXDC1, DKK1, DKKL1, DLC1, DLD, DLGAP4, DLL1, DLL4, DLX5, DMRT1, DMTN, DMWD, DNAAF6, DNAJB1, DNAJC15, DNAJC5, DNAJC6, DNM2, DNMT3L, DNTT, DOCK1, DPEP2, DPH3, DRC1, DRC9, DSCC1, DUSP23, DUSP3, DUT, DYNC1I1, DYNC1LI1, DYNC2H1, DYNLRB1, DYNLT3, DYRK3, E2F1, E2F4, EBP, ECD, EDN1, EDN2, EDN3, EDNRA, EEF2, EFCAB7, EFEMP2, EFHC1, EFNA1, EFNA5, EFNB2, EHD2, EHMT2, EIF2B2, EIF2S1, EIF2S2, EIF4G1, EIPR1, ELAVL4, ELK1, EMD, ENO2, ENPP1, ENTPD8, EOMES, EPB41L2, EPHA1, EPHA3, EPHA4, EPHA7, EPHA8, EPHB1, EPHB2, EPHB3, EPO, ERBB4, ERCC1, ERCC3, ERCC4, EREG, ERFE, ERI1, ERP29, ERRFI1, ESPL1, ESR1, ESRP1, EVC, EXD1, EXOC1, EXOC6, EXOSC7, EXTL3, EZH2, F11R, F13B, FABP1, FABP2, FAM107A, FAM168A, FAM20C, FANCD2, FANCE, FAS, FASN, FBP1, FBP2, FBXL14, FBXL7, FCER2, FCF1, FER, FER1L5, FGA, FGB, FGD2, FGF10, FGF13, FGF19, FGF20, FGF3, FGF8, FGG, FGR, FITM2, FKBP1B, FKBP6, FKBP8, FKRP, FLCN, FLG, FLNA, FOLR1, FOLR3, FOS, FOXI1, FOXJ1, FOXN3, FOXO1, FRAT2, FSTL4, FUT7, FXN, FYCO1, FYN, GABBR1, GABRA1, GABRR2, GABRR3, GAL3ST3, GALNT2, GALNT6, GALR1, GAPDH, GAS2, GAS2L2, GAS6, GATA4, GATAD2A, GCG, GCHFR, GCNA, GDF15, GEM, GFI1, GGA2, GHRHR, GHSR, GIPR, GIT1, GIT2, GJA1, GJA5, GJC2, GJD2, GLI2, GLI3, GLRA2, GLRX2, GLS2, GM2A, GNA12, GNAS, GNAZ, GNB2, GNB4, GNG10, GNS, GOLGA6C, GOLGA8T, GOSR1, GPAT2, GPAT4, GPBAR1, GPHB5, GPHRA, GPLD1, GPR31, GPR55, GPR75, GPRC5A, GPS2, GPSM1, GPT, GPX1, GRAMD1A, GRAMD1B, GRB10, GRIA1, GRIA2, GRID1, GRIK2, GRIK5, GRIN2B, GRIN2D, GRINA, GRM4, GRPEL2, GSK3A, GSK3B, GSN, GTF2A1L, GTF2H5, GUCY1A1, GUCY1A2, GYG1, H2AC12, H2AC25, H2AJ, H2BC10, H2BC11, H2BC12L, H2BC13, H2BC14, H2BC5, H3-3A, H3C10, H3C11, H3C15, H3C2, H3C3, H3C7, H3C8, H4C15, H4C5, H4C6, H4C7, H4C9, HAMP, HAP1, HAS3, HAUS3, HCK, HDAC10, HDAC3, HDAC5, HECTD1, HES2, HES5, HESX1, HEXA, HEY1, HGF, HIF1A, HIPK2, HLA-A, HLA-DPB1, HLA-DQA1, HLA-DQB1, HLA-F, HMGB2, HMGCL, HMOX1, HMX3, HNMT, HNRNPAB, HNRNPR, HNRNPU, HOOK2, HOXA13, HOXA7, HOXA9, HOXC4, HPN, HRAS, HRH1, HSD17B6, HSD3B2, HSF1, HSP90AA1, HSP90AB1, HSP90B1, HSPA1A, HSPD1, HTR1B, HTR2A, HTR2C, HTRA2, HTT, IBTK, ICAM5, ICOSLG, IFI44L, IFI6, IFNA21, IFNA4, IFNA7, IFNAR2, IFNB1, IFNE, IFNG, IFNGR1, IFNL1, IFNL3, IFT172, IFT25, IFT57, IFT80, IGF1, IL10, IL12A, IL13, IL15, IL18, IL1A, IL1B, IL1R2, IL1RAPL1, IL2, IL20, IL20RB, IL23R, IL33, IL34, IL4, IL4I1, IL6R, IL6ST, IL7, IMMT, IMPACT, IMPDH2, INHBB, INHBC, INPP5A, INS, INSIG2, INSR, IP6K2, IQANK1, IQGAP3, IRAK3, IRAK4, IRF1, IRS1, IRX1, ISL1, ITGA10, ITGA4, ITGA5, ITGAX, ITGB1BP1, ITGB2, ITGB4, ITIH1, ITIH2, ITPKA, IVD, JAK2, JDP2, JPH2, JUN, KANSL3, KASH5, KAT2B, KATNBL1, KCNAB1, KCNC1, KCND1, KCNH1, KCNJ10, KCNJ11, KCNJ12, KCNK12, KCNK3, KCNMB1, KCNQ1, KCNQ3, KCNV1, KDM4D, KHK, KIF13B, KIF14, KIF2C, KIF4B, KIF9, KLC3, KLF15, KLF5, KLHDC1, KLHDC10, KLK5, KLK7, KLRD1, KLRF1, KMT2C, KNG1, KRT1, KRT13, KRT71, KRTAP12-4, KRTAP19-5, L3MBTL1, LAMA2, LAMC2, LAT, LATS2, LAX1, LBP, LCE1D, LCMT1, LDLRAP1, LGALS9, LHB, LHX2, LIF, LILRB3, LILRB4, LIPK, LMO4, LMTK2, LPAR6, LPIN2, LRRC39, LRRC56, LRRK1, LRRTM2, LSM14A, LY6G6D, LY96, LYN, MAGEA6, MAGEC2, MAN1B1, MAOB, MAP1B, MAP2K1, MAP2K3, MAP2K4, MAP2K5, MAP2K6, MAP3K11, MAP3K13, MAP3K3, MAP3K5, MAP3K8, MAPK11, MAPK14, MAPK9, MAPKAPK2, MAPRE1, MARK4, MARVELD1, MASTL, MBD3, MBIP, MBOAT2, MC1R, MCCC1, MCEE, MCHR1, MCM5, MCM7, MCU, MDK, MEAF6, MED1, MED12, MED18, MEF2C, MEGF8, MEIOC, MELTF, MEPCE, MESP1, METAP2, METTL13, METTL21C, MFF, MFN1, MFN2, MGAT1, MGLL, MGMT, MGP, MGST1, MID2, MIF, MIGA1, MIOX, MISP, MLF1, MLLT3, MMP14, MMP16, MMP24, MN1, MOB1B, MOB3A, MOGAT1, MOV10, MPC1, MPO, MPV17, MRI1, MRPL23, MRPS31, MRPS5, MRPS7, MSH2, MSL3, MSMO1, MSTN, MT-ATP6, MT-ND5, MT1E, MT3, MTBP, MTCL2, MTERF3, MTF2, MTM1, MTMR1, MTMR3, MTRR, MUC17, MUC4, MUC5B, MUL1, MUS81, MVD, MYCBP2, MYL11, MYL5, MYO3A, MYO7A, MYOCD, NAB1, NAP1L1, NAT2, NAV1, NAV3, NCAPH2, NCK2, NCOR1, NDC1, NDUFA10, NDUFA3, NDUFB7, NDUFS4, NDUFS5, NDUFV1, NDUFV2, NEDD9, NEGR1, NEIL1, NELFE, NES, NEURL2, NEUROG1, NF2, NFATC2, NFE2L2, NFIA, NFIB, NFKBIA, NFKBID, NFYA, NFYC, NHLH2, NID2, NIN, NKD2, NKG7, NLGN4Y, NLRP7, NME5, NMT1, NOBOX, NOD2, NONO, NOS2, NOTCH1, NPHP1, NPM1, NPSR1, NR1H2, NR2E1, NRAP, NRDE2, NRGN, NRP1, NRP2, NSMF, NT5DC3, NT5M, NTAN1, NTRK1, NTRK2, NTRK3, NTSR1, NUDT17, NUF2, NUMA1, NUP54, OASL, OAT, OBSCN, ODAD3, OGG1, OPN3, OPRD1, OPRL1, OR10G9, OR1S1, OR4C16, OR4D5, OR51B6, OR51F2, OR56A4, OR5H6, OR6C74, OR6N2, OR9I1, ORC4, OS9, OSBPL6, OSBPL8, OTOR, OTX1, P2RX2, P2RX3, P2RY1, P2RY6, P4HA3, PABPC1, PAFAH1B1, PAK1, PAN2, PAPSS1, PARK7, PARP2, PAX2, PAXIP1, PCBP1, PCBP4, PCDHA8, PCDHB11, PCGF2, PCK2, PCSK9, PDCD10, PDCD5, PDCD6IP, PDE4B, PDE4D, PDGFA, PDGFB, PDGFC, PDGFRB, PDIA3, PDK1, PDPK1, PDX1, PECAM1, PEX14, PFN4, PGAM1, PGAP4, PGR, PGRMC2, PHB2, PHKG1, PHPT1, PIAS1, PICK1, PIERCE2, PIGP, PIGZ, PIK3C2A, PIK3CA, PIK3R2, PIK3R4, PIK3R5, PIKFYVE, PINX1, PIP5KL1, PIWIL3, PKD1, PKD2, PKD2L1, PKN1, PLA2G10, PLA2G2D, PLA2G3, PLAAT3, PLAC8, PLBD1, PLCB1, PLCB3, PLCD1, PLCG1, PLCL1, PLEC, PLEKHA1, PLK3, PLK4, PLSCR1, PLXNB2, PML, PNISR, PNKD, PNPT1, POF1B, POFUT1, POLQ, POLR2I, POLR2J2, POU6F2, PPARG, PPARGC1B, PPIA, PPIB, PPIL2, PPIP5K1, PPM1G, PPM1M, PPP1CC, PPP1R15A, PPP1R36, PPP2CA, PPP2R3C, PPP3CB, PRCC, PRDM1, PRDM12, PRDM14, PRDM16, PRDM4, PRDX5, PRIM1, PRKAA1, PRKAA2, PRKAG3, PRKCA, PRKCD, PRKCE, PRKCH, PRKCZ, PRKD2, PRKG2, PRKN, PRMT7, PROX1, PSAT1, PSEN1, PSEN2, PSMA5, PSMA7, PSMB10, PSMB4, PSMB6, PSMD1, PSMD13, PSMD14, PSMD2, PSMD6, PSMD9, PSMF1, PSPC1, PSRC1, PTCH1, PTEN, PTGER2, PTGS1, PTGS2, PTH1R, PTK2, PTPN11, PTPN12, PTPN2, PTPN23, PTPRC, PTPRN, PUF60, PUS3, PXN, PYHIN1, QKI, QSOX1, RAB15, RAB1B, RAB22A, RAB23, RAB27A, RAB31, RAB34, RAB39A, RAB3B, RAB4B, RAB6A, RAB7B, RAB8B, RABGEF1, RAC1, RAD21, RAD23A, RAD9A, RAG1, RALB, RALGDS, RALY, RAN, RANBP17, RANBP2, RAP1A, RAP1GAP, RARA, RB1, RBL2, RBM14, RBM4, RBM42, RBPJ, RBSN, RC3H1, RCC1L, RCC2, RCVRN, REEP6, RELA, RELN, REM1, RETN, RFWD3, RFXANK, RGL1, RGS18, RGS2, RHBDD2, RHBDD3, RHO, RHOA, RHOH, RIN3, RIPK2, RLBP1, RNASE2, RNF151, RNF166, RNF217, RNF4, RPA2, RPL10, RPL11, RPL17, RPL26, RPL27, RPL29, RPL39L, RPL6, RPS11, RPS15, RPS28, RPS3, RPS6KA3, RPS7, RPS9, RPTOR, RRM1, RS1, RSPO2, RSPO3, RTEL1, RTN4, RTN4R, RUNX2, RXRB, S100A14, S100A4, S100A8, SAMHD1, SAMSN1, SAR1B, SCN8A, SCNN1D, SDR16C5, SEC22B, SEC24D, SECTM1, SELENON, SEM1, SEMA4C, SEMA6A, SENP6, SEPHS1, SEPTIN12, SEPTIN4, SEPTIN8, SERINC2, SERINC5, SERPINB3, SERPINB9, SERPINF1, SESN3, SETD1B, SETD2, SETMAR, SETX, SFN, SFR1, SFRP1, SGK3, SGMS1, SGSM1, SH3BP1, SH3YL1, SHC1, SHKBP1, SHMT2, SHROOM3, SIAH3, SIN3A, SIRT1, SIRT2, SIRT3, SIRT6, SKIL, SLC11A1, SLC12A8, SLC15A3, SLC17A6, SLC1A3, SLC24A4, SLC25A22, SLC25A26, SLC25A6, SLC26A3, SLC2A1, SLC2A10, SLC2A13, SLC2A14, SLC2A2, SLC30A7, SLC35B2, SLC35C1, SLC37A2, SLC37A4, SLC38A2, SLC38A4, SLC39A14, SLC44A5, SLC46A1, SLC47A2, SLC4A1, SLC5A10, SLC6A11, SLC6A15, SLC6A17, SLC7A11, SLC7A2, SLC7A5, SLC8B1, SLC9A1, SLC9A2, SLC9A3, SLC9D1, SLITRK1, SLITRK4, SMAD3, SMAD5, SMAD7, SMARCA5, SMC3, SMO, SMOX, SMU1, SMURF2, SNAP23, SNCA, SNCAIP, SNX11, SORT1, SOX11, SOX2, SOX9, SP100, SPACA6, SPAG17, SPART, SPATA13, SPATA7, SPEN, SPHK2, SPINK4, SPINT4, SPIRE1, SPIRE2, SPRTN, SPTAN1, SQSTM1, SRC, SRD5A1, SRD5A3, SREBF2, SRF, SRFBP1, SRI, SRP54, SRPK1, SRPK2, SSB, SSTR4, ST3GAL3, STAC3, STAT1, STAT5B, STC1, STEAP2, STMN1, STOM, STON1, STRA6, STX3, SULT1E1, SUMO1, SVIL, SYK, SYNGR2, SYT9, TAAR9, TACR1, TAF10, TAF4, TALDO1, TAMM41, TAS2R46, TAT, TBC1D10C, TBC1D8, TBL1XR1, TBPL1, TBX4, TCP1, TDG, TEK, TENT4B, TENT5C, TEP1, TFF2, TFRC, TGFB1, TGFBR2, THBS1, THBS4, THG1L, THRA, TICAM2, TIMM8A, TIPE1, TIRAP, TKFC, TLE6, TMED9, TMEM102, TMEM135, TMEM43, TMOD2, TMOD3, TNF, TNFAIP8, TNFRSF10C, TNFRSF21, TNFSF4, TNR, TOM1L2, TOMM20, TOX, TP53, TP53INP1, TPBG, TPCN1, TPX2, TRAF6, TRDMT1, TREM2, TREX1, TRIB3, TRIM21, TRIM32, TRIM6, TRIM9, TRIOBP, TRIP6, TRPM2, TRPM8, TRPV2, TRPV3, TRPV4, TRRAP, TSC1, TSHB, TSPAN8, TUBA4B, TUBB6, TUBB8B, TULP3, TWF1, TWNK, TWSG1, TYR, TYROBP, UBA52, UBC, UBE2L6, UBL4A, UHMK1, ULK1, UQCC2, UQCRB, UQCRC2, UQCRFS1, URM1, USP15, USP18, USP25, USP26, USP29, USP32, USP44, USP6NL, VAMP8, VAPB, VASP, VAV3, VAX2, VCAN, VCL, VDAC3, VEGFA, VEGFB, VEGFC, VEZT, VMA22, VPS4A, VPS54, VSIG1, WAS, WASL, WDFY2, WDR41, WDR43, WDR45B, WDR48, WEE2, WIF1, WNT10A, WNT4, WNT5A, WNT7A, WNT8B, WWP2, WWTR1, XBP1, XDH, XPC, XRCC1, XRCC5, XRRA1, YIPF5, YTHDC2, YTHDF2, YWHAE, YWHAH, YY1AP1, ZBTB10, ZBTB7A, ZC3H12A, ZC3H12C, ZDHHC1, ZEB1, ZFYVE27, ZMAT5, ZMYND19, ZNF22, ZNF275, ZNF335, ZNF513, ZNF629, ZNF683, ZRANB3, ZSWIM6

Column: mmc5.xlsx-h_all_v2022_1_Hs_symbols-Unnamed_119
Genes (1573): A2M, AAK1, AARS1, AASDH, ABAT, ABCB4, ABCC1, ABCC6, ABCG2, ABHD1, ABI3, ABI3BP, ABL1, ABL2, ABRAXAS1, ACAT1, ACE, ACKR4, ACO2, ACR, ACRBP, ACSM1, ACTA1, ACVRL1, ADAMTS16, ADCK1, ADCYAP1, ADGRB1, ADM, ADORA2A, ADRA1A, ADRB1, ADRB2, AGO3, AGPAT2, AGRN, AGRP, AGTR1, AIF1, AJAP1, AK4, AKAP11, AKAP13, AKIRIN2, AKT1, AKTIP, ALCAM, ALDH3A2, ALDH4A1, ALDH7A1, ALDOA, ALG12, ALKBH5, ALOX5, ALOXE3, ALX3, AMH, ANAPC11, ANAPC2, ANGPT1, ANGPT2, ANGPT4, ANGPTL3, ANKLE1, ANKRD17, ANKRD23, ANO2, ANXA1, ANXA2, AP1M1, AP2S1, APC, APEX1, APOA2, APOBEC3A, APOD, APOE, APPL1, AQP11, AQP3, AQP6, AR, ARAP2, AREG, ARF1, ARF6, ARFIP1, ARG1, ARG2, ARHGAP26, ARHGAP27, ARHGAP35, ARHGDIA, ARHGEF16, ARHGEF25, ARL13B, ARMC9, ARRB2, ASB3, ASCL1, ASNS, ATF2, ATP13A5, ATP1B3, ATP2A1, ATP4A, ATP5F1A, ATP5F1B, ATP5MC2, ATP5MC3, ATP6V0E2, ATP6V1A, ATP6V1C1, ATP6V1E1, ATP6V1H, ATXN3, AXL, B4GAT1, BACE1, BAD, BAK1, BATF2, BAX, BBS2, BCAR3, BCL2L2, BCL3, BICD2, BIN2, BIRC6, BMERB1, BMP2, BMP3, BMP5, BMPR1B, BNIP3, BPI, BPIFB1, BPIFB2, BPTF, BRAT1, BRD7, BSG, BTRC, C1QBP, C1QTNF12, C1QTNF3, C3AR1, C5AR1, C8A, C9orf72, CABP2, CACNA1A, CACNA1C, CACNG2, CACNG4, CACNG7, CALB2, CALCA, CALCR, CALM1, CALM3, CALR, CAMK2G, CAMLG, CAMSAP3, CANT1, CAPN10, CAPN3, CAPNS1, CARD11, CARD16, CARD18, CARD9, CASP3, CASP5, CASQ1, CASR, CASZ1, CAV1, CBR1, CBX3, CBX5, CCDC85B, CCL1, CCL19, CCL2, CCL21, CCL22, CCN2, CCN3, CCNB2, CCND1, CCND2, CCNF, CCNI, CCNK, CCR1, CD101, CD160, CD163, CD200, CD22, CD28, CD2AP, CD36, CD3E, CD40, CD47, CD81, CDC14C, CDC23, CDC25A, CDC37, CDC42, CDC42EP1, CDC6, CDC73, CDH20, CDK1, CDKL3, CEACAM1, CEBPB, CEMIP, CENPH, CENPS, CENPU, CEP250, CEP57, CEP76, CETN2, CFAP221, CFAP91, CGREF1, CH25H, CHD1, CHEK2, CHMP4A, CHP1, CHPF, CHPF2, CHRNA10, CHRNA6, CHRNB2, CHRNB3, CHRNE, CHRNG, CHST11, CIMAP3, CISH, CIT, CKLF, CLCA2, CLCN3, CLDN11, CLDN18, CLDN22, CLDN3, CLDN4, CLIC1, CLIP1, CLIP3, CLN3, CLN6, CLN8, CLP1, CLPTM1, CNGB1, CNIH2, CNN1, CNOT1, CNOT7, CNOT9, CNTN2, COA8, COCH, COL6A3, COL8A1, COMMD9, COPG2, CORO1A, CORO1C, COX7A2L, COX7B2, COXFA4, CPB2, CPLX4, CR1, CRABP2, CRB2, CREB3L4, CREBBP, CRH, CRISPLD2, CRK, CRKL, CRNN, CRTAM, CRY1, CSF1R, CSF3, CSK, CSNK1A1, CSNK1D, CSNK2A1, CSPG4, CSPP1, CST9, CTBP2, CTC1, CTHRC1, CTNNA1, CTNNB1, CTNS, CTSD, CTSH, CTSL, CWF19L1, CWF19L2, CX3CR1, CXCL1, CXCL12, CXCL17, CXCL2, CXCL8, CXCL9, CXCR6, CYB5R3, CYBA, CYFIP2, CYLD, CYP11B1, CYP26C1, CYP27B1, CYP2D6, CYP2E1, CYP2U1, CYP7A1, CYP8B1, CYTH4, DAAM2, DAB2IP, DAGLA, DAXX, DBNL, DBP, DCLRE1C, DCP1B, DCPS, DCT, DCTN6, DDAH1, DDR1, DDX4, DDX50, DDX60, DEFB103A, DEFB104A, DEGS2, DENND1C, DGAT1, DGAT2, DGKH, DHRS3, DHRS7, DHRS7B, DIP2B, DKC1, DKK3, DLL1, DLL3, DMRT1, DNA2, DNAH12, DNAH14, DNAH2, DNAH7, DNAI2, DNAJA4, DNAJB13, DNAJC13, DNAJC19, DNM2, DOCK11, DPH5, DPM3, DQX1, DRD2, DSP, DUSP22, DUSP3, DVL1, DXO, DYNC1LI2, DYNLT1, DYRK1B, DZIP1, E2F4, E2F7, EBF2, ECI1, EDN1, EDN2, EDN3, EDNRA, EDNRB, EFNA2, EFNA5, EFNB1, EFNB3, EGF, EGFL6, EHD3, EIF1AY, EIF2AK3, EIF2B5, EIF2D, EIF4A2, EIPR1, ELAVL1, ELP2, EML3, EMP2, ENAH, ENDOU, ENPEP, ENY2, EOGT, EPB41L4B, EPB41L5, EPHA1, EPHA2, EPHA4, EPHB1, EPHB2, EPHB4, EPM2A, EPPIN, EPS8, ERBB2, ERCC2, ERCC6, ERCC6L, ERCC6L2, ERN1, ESAM, ESPL1, ESR1, ESR2, ESYT1, ESYT2, ETFBKMT, ETNK2, EXOSC3, EXT1, EZR, F2, FABP1, FABP3, FAF2, FAIM2, FAM111A, FAM3C, FAM76B, FANCB, FAP, FBH1, FBL, FBLN1, FBXL14, FBXL22, FBXO32, FBXO7, FBXW8, FCGR2B, FERMT1, FEV, FGB, FGD2, FGF10, FGF21, FGF4, FGF9, FGFR1, FGFR2, FGFR4, FIG4, FIMP1, FIS1, FKBP1B, FKBP6, FKBP8, FLCN, FMN2, FMNL3, FOLR1, FOS, FOSL2, FOXB1, FOXC2, FOXF2, FOXH1, FOXO3, FOXO4, FOXP3, FPR2, FRK, FSCN1, FSHR, FUNDC1, FUS, FUT8, FZD1, FZD10, FZD5, G6PC2, GAA, GAB2, GAB3, GABARAPL1, GABBR2, GABRA1, GABRA2, GABRG3, GABRQ, GALNT18, GAP43, GAPDH, GATA1, GATA6, GBA2, GCKR, GCLC, GCNT1, GDF2, GDF3, GDF7, GDF9, GDI1, GFI1, GFM2, GH1, GHRL, GHSR, GJC2, GK5, GLI3, GLIS1, GLIS2, GLMN, GLRA3, GLRB, GLRX3, GLT6D1, GNA12, GNAI3, GNB1, GNB3, GNB4, GNG11, GNG12, GNG8, GNL3L, GNPAT, GNRH1, GOLGA2, GOLGA6D, GOLGA8K, GOLGB1, GON4L, GOSR2, GPAT3, GPLD1, GPR132, GPR26, GPR37, GPR39, GPR52, GPRC5B, GRB2, GRHL2, GRIA3, GRID2, GRIN1, GRIN2A, GRIPAP1, GRK2, GRM1, GRPR, GRSF1, GSDME, GSK3A, GSK3B, GSTO1, GTF2A1, GUCY1B1, H1-5, H2AB1, H2AC18, H2AC8, H2AJ, H2BC10, H2BC11, H2BC15, H2BC17, H2BC3, H2BC4, H2BC5, H2BC8, H2BC9, H3-3B, H3C14, H3C3, H4C1, H4C12, H4C13, H4C14, HAP1, HCN1, HCN3, HDAC1, HDAC11, HDAC3, HDGFL2, HECW1, HECW2, HELB, HELQ, HES1, HEXA, HEXB, HEY2, HGS, HHEX, HINT2, HIPK1, HIPK2, HLA-B, HLA-DMB, HLA-DQA1, HLA-DQA2, HLA-DRB4, HLA-E, HLA-G, HMCES, HMGCS2, HMOX1, HNF1B, HNMT, HNRNPD, HNRNPK, HOGA1, HOXA10, HOXC13, HOXC9, HPGDS, HRH3, HRNR, HSD11B2, HSD17B10, HSD17B12, HSF5, HSP90AB1, HSPA1B, HSPA5, HSPD1, HSPH1, HTR1A, HTR2B, HTRA2, HTT, HUS1, HVCN1, HYAL1, HYAL2, ICA1, ICAM1, IDH3A, IDI2, IDO1, IFIH1, IFNA1, IFNA5, IFNAR2, IFNB1, IFNG, IFNL1, IFT140, IFT43, IFT54, IGF2, IHH, IKBKG, IL12A, IL12B, IL15RA, IL17RA, IL18, IL1A, IL1B, IL20RB, IL21, IL23R, IL27, IL27RA, IL2RA, IL2RG, IL36R, IL4, IL4I1, IL6, IL7R, ILF3, ILK, IMPA1, ING1, INO80, INPP5B, INPP5J, INPPL1, INS, INSIG2, INTS7, INTU, IP6K1, IQGAP1, IRAK4, IRS2, ISCU, ISG15, ISL1, ISLR2, ISM1, ITGA2, ITGA3, ITGA8, ITGAV, ITGB1, ITGB5, ITIH3, ITPKB, ITPKC, JADE1, JAK2, JAK3, JAML, JMY, JOSD1, JUND, JUP, KANSL1L, KAT14, KAT5, KAT6A, KATNA1, KCNB1, KCNIP2, KCNIP3, KCNJ1, KCNJ16, KCNK9, KCNN1, KCNN2, KCNN4, KCNQ1, KCNQ2, KCNQ4, KCNS1, KCTD13, KCTD5, KDELR3, KDM3A, KDM4D, KDM6B, KIF12, KIF14, KIF18B, KIF3A, KIF7, KL, KLF6, KLF7, KLHL12, KLHL18, KMT5C, KNCN, KRAS, KRT10, KRT14, KRTAP10-12, KRTAP23-1, LACC1, LAMC1, LAMTOR1, LAMTOR2, LATS1, LCE1E, LCK, LCN1, LEF1, LEP, LHCGR, LIG4, LILRA2, LILRB5, LIN7C, LIPC, LIPE, LIPJ, LIPK, LIPT2, LITAF, LLGL2, LMAN2L, LMBR1L, LMO3, LMX1A, LOC102723407, LONP2, LPXN, LRFN2, LRP8, LRR1, LRRK2, LSM14A, LTO1, LYPD1, LYPLA2, MACROH2A2, MAD1L1, MAGEA2, MAGED1, MAGEL2, MAGOHB, MAML3, MAN2B1, MANEA, MAP10, MAP1A, MAP2, MAP2K1, MAP2K4, MAP2K6, MAP2K7, MAP3K11, MAPK7, MAPK8, MAPK9, MAPKAPK2, MAPRE1, MARK2, MAST1, MBD2, MBLAC1, MC4R, MCCC1, MCOLN1, MCPH1, MDM2, MDN1, MED1, MED9, MEF2C, MEOX2, MET, METTL25B, METTL3, MFSD2A, MGAT3, MIB2, MIEF1, MIF, MIPEP, MISP, MIXL1, MLST8, MLXIPL, MMD2, MMP1, MMP14, MMP26, MMP3, MMP7, MMP8, MMP9, MMUT, MON1B, MORF4L1, MPC2, MRAS, MRPL41, MRPL55, MRTO4, MSX1, MT-CO3, MT-ND6, MT1F, MTMR2, MTOR, MTR, MUC3A, MUC6, MVB12A, MYD88, MYL6, MYLK3, MYO16, MYO18A, MYOCD, MYOD1, MYOZ2, N4BP1, NAB2, NABP1, NACC1, NANOS1, NAP1L2, NBN, NCAN, NCBP1, NCBP2, NCOA1, NCOA2, NCR2, NDP, NDRG2, NDUFA10, NDUFA5, NDUFAB1, NDUFB4, NDUFB6, NDUFB8, NDUFS5, NDUFS6, NEDD9, NEFL, NEIL2, NEK7, NEUROD1, NF1, NF2, NFAT5, NFE2, NFIB, NFKB1, NFYB, NHERF4, NHLH2, NIPBL, NKD1, NKTR, NKX2-1, NKX2-2, NKX2-5, NKX3-1, NLGN1, NLRP2B, NLRP3, NME7, NOA1, NOD2, NOL6, NONO, NOS1, NOTCH1, NOTCH2, NOTUM, NPBWR1, NPY, NR0B1, NR0B2, NR1H4, NR2F2, NR3C1, NR4A3, NRN1L, NRP1, NSD3, NSMCE1, NSMCE2, NSMCE3, NT5C, NTN1, NTNG1, NTRK2, NUB1, NUDT16, NUDT7, NUP133, NUP153, NUP155, NUP205, NUP210, NUP214, NUP58, NUPR1, OCRL, OGG1, OPA1, OPN1LW, OPN5, OPRK1, OR10Q1, OR10S1, OR1D2, OR4C11, OR4L1, OR51E2, OR52R1, OR56A1, OR6C3, OR6F1, OR6K2, OR6Q1, OR9Q1, OSBPL3, OSBPL7, OTOP3, OVOL1, OXT, P2RX1, P2RX3, P2RX4, P3H2, PAFAH1B1, PAFAH2, PAGR1, PAK2, PALM, PARK7, PBRM1, PBXIP1, PCDHA7, PCDHB10, PCLO, PCM1, PCNA, PCYT1A, PDE6B, PDE7A, PDGFA, PDGFB, PDGFC, PDGFRA, PDGFRB, PDK2, PDS5A, PDXP, PEF1, PELI3, PEX14, PGLYRP1, PGM2, PHB2, PHF5A, PHKG2, PHOSPHO1, PICK1, PIH1D1, PIK3CA, PIK3R6, PIM2, PIN1, PINK1, PIP4K2B, PIP5KL1, PITPNM2, PKD1L1, PKD2, PKIG, PKN1, PLA2G15, PLA2G4E, PLAC8, PLCB3, PLCG1, PLCL1, PLEKHA4, PLIN5, PLK1, PLK2, PLOD1, PLPP1, PLSCR1, PLXNB2, PLXND1, PMAIP1, PML, PNPLA3, PNPLA7, POLA1, POLR3H, POM121, POMZP3, PPIL1, PPM1A, PPM1D, PPM1E, PPP2CB, PPP2R3B, PPP3R1, PPT1, PRCD, PRDM1, PRDM13, PRDX3, PRDX5, PRICKLE1, PRKAA1, PRKAA2, PRKACA, PRKAR1A, PRKCA, PRKCH, PRKCZ, PRKD3, PRKDC, PRLR, PRNP, PROX1, PRR7, PRSS1, PSAT1, PSMA5, PSMA8, PSMB2, PSMB7, PSMB9, PSMC2, PSMC6, PTCD3, PTGDR2, PTGDS, PTGER3, PTGES, PTGFR, PTGIS, PTGS2, PTH, PTH2R, PTHLH, PTK2, PTK2B, PTK6, PTPN1, PTPN13, PTPN2, PTPN22, PTPN23, PTPN6, PTPN9, PTPRK, PTPRN2, PTPRO, PYCARD, QRICH2, RAB11FIP5, RAB14, RAB27B, RAB32, RAB3A, RAB3GAP1, RAB43, RAB4B, RAB5A, RAC1, RAD23B, RAD51, RAE1, RALB, RANBP2, RANBP3L, RANGRF, RARA, RARS2, RASA3, RASL10B, RBBP5, RBBP7, RBCK1, RBM42, RBMY1A1, RBX1, RC3H2, RDH14, RDX, REEP3, RETN, RGN, RGS2, RHOH, RHOU, RHPN2, RICTOR, RINT1, RIPOR1, RIT2, RMI2, RNASE10, RNASE3, RNF152, RNF213, RNF216, RNF31, ROCK1, ROCK2, ROGDI, RP1, RPA3, RPAIN, RPL24, RPL26, RPL36A, RPL37, RPL7, RPLP0, RPS12, RPS14, RPS15A, RPS27, RPS27A, RPS3, RPS3A, RPS4Y2, RPS6KA3, RPS6KB1, RPS9, RPTOR, RRP1B, RSF1, RSL1D1, RTP3, RUNX1, RYBP, RYR1, S100A9, SAA1, SAMD4A, SAMHD1, SC5D, SCAF8, SCGB1A1, SCMH1, SCN3A, SCN9A, SCNN1A, SCNN1G, SCRIB, SCX, SDCBP, SDHA, SEC61A1, SEC61B, SELENON, SELP, SEMA3B, SEMA3F, SEMG1, SEPTIN6, SERINC3, SERPINA6, SERPINB10, SERPINB3, SERPINC1, SERPINE2, SETBP1, SF3A3, SF3B4, SFMBT1, SFN, SFRP4, SGMS2, SH3GL2, SHH, SHISA7, SHLD1, SIN3A, SIRAL1, SIRT1, SIRT7, SIX5, SKIL, SLAMF6, SLC12A9, SLC15A1, SLC15A4, SLC16A1, SLC16A13, SLC17A5, SLC19A1, SLC1A1, SLC1A3, SLC22A9, SLC25A29, SLC25A31, SLC2A10, SLC2A3, SLC32A1, SLC38A1, SLC38A9, SLC39A14, SLC39A3, SLC41A1, SLC44A3, SLC47A1, SLC4A1, SLC4A3, SLC52A3, SLC5A11, SLC5A7, SLC6A11, SLC7A11, SLC7A4, SLC8B1, SLC9A3, SLCO4A1, SLF2, SLIT1, SLIT2, SLITRK1, SLITRK5, SMAD3, SMAD4, SMAD5, SMAD7, SMC1A, SMC1B, SMC4, SMCR8, SMUG1, SNAI3, SNAP25, SNCG, SNRNP70, SNTN, SNW1, SNX12, SOCS3, SOCS4, SORL1, SOX30, SOX4, SP100, SPA17, SPAG8, SPART, SPAST, SPC25, SPIC, SPINK5, SPNS2, SPOUT1, SPP1, SPPL2C, SPRED1, SPTBN1, SPTBN2, SPTBN5, SQSTM1, SRARP, SRC, SRCAP, SREBF1, SRF, SRP54, SRP68, SRSF10, SSNA1, SST, SSU72, ST6GALNAC6, ST8SIA1, STAP1, STEAP2, STIM1, STIP1, STK11, STK3, STMND1, STX4, STXBP1, STYXL1, SULF1, SULT1A1, SULT4A1, SUN1, SUPT7L, SYMPK, SYP, SYT11, SYT17, SYT2, SYT6, SYT9, SYVN1, TAAR1, TAB2, TAF10, TAF5, TAFAZZIN, TAGAP, TAOK2, TAOK3, TBC1D1, TBC1D20, TBC1D24, TBC1D5, TBC1D7, TBCD, TBK1, TBL1XR1, TBX20, TBX3, TCN1, TCTN1, TEP1, TESC, TESK1, TF, TFAP2C, TFDP2, TFF3, TGFB1, TGFB1I1, TGIF2, THBS1, THEMIS, THY1, TICRR, TIMM50, TIRAP, TJP1, TLN1, TLR2, TLR3, TMC8, TMED2, TMEFF2, TMEM115, TMEM14A, TMEM190, TMEM59, TMEM87A, TMEM98, TMEM9B, TMOD4, TMPRSS6, TNF, TNFAIP3, TNFSF11, TNFSF18, TNIK, TNIP2, TOMM22, TOMM70, TOX4, TPCN2, TPPP3, TRA2B, TRABD2A, TRAF2, TRAK1, TREM2, TRIAP1, TRIM21, TRIM27, TRIM33, TRIM37, TRIM62, TRIM68, TRMT1L, TRMT61B, TRPM3, TRPM4, TRPT1, TRPV1, TRPV4, TRPV6, TRRAP, TSC1, TSC2, TSC22D3, TSPAN13, TSPAN33, TSPYL5, TSSK2, TTN, TUBB3, TUBG2, TUBGCP5, TUT1, TWIST1, TXK, TXN, TXN2, TXNDC15, TXNIP, TYR, UAP1L1, UBA52, UBAC2, UBB, UBC, UBE2C, UBE2N, UCHL5, UCN2, UGDH, UGT1A10, UGT1A6, UGT1A9, UGT2B4, ULK4, UMOD, UQCRC1, UQCRH, UQCRQ, USP10, USP2, USP30, USP33, USP43, USP53, VAMP2, VAV1, VAV2, VEGFA, VGF, VILL, VIM, VIRMA, VKORC1, VMA22, VPS13B, VPS33B, VPS37A, VPS51, VPS52, VSIG4, VSIR, VTI1B, VWF, WASL, WDFY1, WIPF1, WNT1, WNT2B, WNT3A, WNT7B, WRAP53, WTIP, WWOX, XCR1, XRCC5, XRCC6, YEATS2, YIPF5, YWHAE, YWHAH, YWHAZ, ZFP36, ZFP36L1, ZIC3, ZNF207, ZNF274, ZNF358, ZNF580, ZNF786, ZP4, ZRANB3, ZSWIM2, ZW10, ZYG11B
